Paper: PMC3032728
Gene lists read by software from the paper's tables and supplementary files (Rummagene). Names were converted to human gene symbols, whatever the organism studied; row order is not kept.

Column: pone.0016356.s006.doc-0-Gene
Caption: **Table S6**  List of SNPs associated with suprailiac skin-fold thickness at the threshold of genomic control-corrected p-value 0.01.(DOC)  Click here for additional data file
Genes (9): DNAJC6, AK5, LRRC7, NEGR1, MIGA1, ADGRL2, SAMD13, TTLL7, GADD45A

Column: pone.0016356.s003.doc-0-Gene_symbol
Caption: **Table S3**  List of gene annotation in the pig 18.2 Mb region.(DOC)  Click here for additional data file
Genes (69): SGIP1, GADD45A, CTBS, AK5, MIGA1, IFI44, SLC44A5, IL23R, PIGK, CRYZ, RPE65, ADGRL2, WLS, ZRANB2, ZZZ3, PTGFR, TNNI3K, SAMD13, FPGT, SSX2IP, IL12RB2, TYW3, DNAJC6, GNG5, LEPR, LEPROT, ERICH3, MIER1, LRRC40, ASB17, LRRC53, INSL5, USP33, LRRIQ3, NEGR1, TTLL7, MSH4, RABGGTB, GIPC2, DNAI4, ANKRD13C, LHX8, SRSF11, ACADM, DNASE2B, DYNLT5, PRKACB, DEPDC1, NEXN, PDE4B, RPF1, SLC35D1, CYP4A11, SERBP1, LRRC7, PTGER3, DIRAS3, ST6GALNAC5, DNAJB4, ST6GALNAC3, CTH, ADGRL4, MCOLN2, IFI44L, SPATA1, FUBP1, C1orf141, LPAR3, GNG12
